Paper: PMC9980636 (part 1 of 2)
Source: Rummagene, which extracts columns of genes from supplementary tables. Genes are given as human symbols even where the study used another organism, and not in the table's order.

Column: KEPI_A_2139067_SM6382.xlsx-Supplementary_Table_S1-Supplementary_Table_S1_List_of_human_Epigenetic_regulators_ERs_used_in_this_study
Caption: Supplemental Material  Click here for additional data file
Genes (684): RYBP, SKP1, ZNF687, BAZ1A, MECP2, RAD54L, ELP4, L3MBTL2, PRMT6, USP3, ACTR3B, KMT2C, PHIP, ING5, SUDS3, PKN1, APOBEC3C, TLK1, TLE4, BCORL1, PARP1, USP36, EHMT2, HCFC2, PRMT1, SCML4, RNF40, NFRKB, EHMT1, BARD1, SETD1B, NAA60, SENP3, KAT7, RCOR1, SIN3B, NSD3, ZBTB33, SNAI2, AIRE, CBX3, BRD1, BACC1, SMYD3, PHC2, PRKAB1, BRPF3, SMARCAD1, RB1, ZMYM2, NPAS2, TLE1, ASXL3, HDAC7, KMT2A, TP53BP1, NCOR1, CIT, PRMT7, HUWE1, HMG20B, HINFP, USP22, TADA1, JADE3, EZH2, REST, CHD5, ASF1B, NAT10, ZNF532, RAD54B, PAXIP1, TAF7, PRMT9, CHAF1A, BMAL1, ZNF217, WDR5, CDK2, BRD7, RSF1, HIF1AN, KAT6B, DHX30, DR1, NCOA2, SMCHD1, NCOA3, EID2, MLLT1, NUCLEOLIN, YWHAZ, DDX21, AICDA, USP49, SETDB1, TET2, HMGN3, BRMS1, TEX10, SATB2, HDAC6, APOBEC1, ATXN7L3, LAS1L, NFYB, ARID4B, SMARCD3, ZNF592, RING1, BUB1, MYSM1, SMYD2, ELP2, HDAC11, GABRG1, HIRA, ZNF516, PRKAG3, MORF4L1, INO80C, BAP1, HMG20A, TONSL, ZBTB16, KDM4D, USP46, ZNF541, PBK, PRKAB2, BAZ2A, BCOR, NOC2L, ING4, DPF1, EXOSC1, TRIM27, KAT2B, PCGF3, CHD1, MCRS1, EPC1, DDX50, ZMYM1, EXOSC8, RLIM, ZMYM4, PRKAA2, TAF9B, PRDM7, ATXN7, NCOA1, KAT5, ACTR6, YWHAE, SMARCB1, PBRM1, BTAF1, RBBP5, PRDM13, PCNA, AURKB, NEK9, ENY2, UBN1, NIPBL, YWHAB, RNF2, PWWP3A, TDRD7, PELP1, UHRF2, HASPIN, TDRD3, UTY, ATR, BANP, AURKC, MTF2, BRPF1, SP140, PRMT2, IKZF1, EXOSC2, HLTF, ING2, EYA2, PRR14, SFMBT2, DNAJC1, HDGF, KDM3B, ARID1A, MORF4L2, NSD1, PPP4R3A, CTCFL, DPY30, CHRAC1, KANSL2, APOBEC3B, ZRANB3, RBBP4, TADA2B, APOBEC2, PHF12, SETDB2, PRDM8, EXOSC4, HMGN2, SF3B3, KDM1B, EID1, ASH2L, HIRIP3, ZCWPW1, BABAM1, ELP6, SPEN, SETD3, SIRT5, KDM4C, CUL2, SMYD4, NBN, CHEK1, CBX4, INO80D, PHF6, MBD3, SAP30, RBX1, MAP3K7, MLLT10, AEBP2, APOBEC3G, SMARCA4, INO80, SETMAR, ARID2, VRK1, CDYL, KDM4A, TRIM16, USP15, TAF1, DZIP3, PRDM5, ACTB, MYBBP1A, CARM1, DPF3, KDM3A, CHD2, AURKA, SS18L1, MSH6, BAHD1, SSRP1, DEK, PRDM10, SIRT3, MSL3, BAZ1B, RIOX2, SENP1, STK4, YY1, DDB1, PRDM12, SMARCC2, RAG1, UBE2A, USP44, SUPT7L, USP17L2, KMT5A, SCMH1, PARP2, CDY1, ZNHIT1, RPS6KA3, CRB2, RAD51, TRIM28, KAT2A, DTX3L, KDM1A, MPHOSPH8, POLE3, EMSY, PRKCA, SETD9, PHF14, PHF2, ASXL2, ADNP, TAF6L, SUV39H1, CUL3, POGZ, ATF2, MTA3, CREBBP, KDM5D, CBX8, CTBP2, ACTL6A, RPS6KA4, PRPF31, TDG, L3MBTL4, GLYATL1, TAF3, CUL4B, BAZ2B, UBR2, CDY2A, SIN3A, MGA, SMYD1, CBX2, TP53, PRKDC, KDM5A, DNMT1, CDK17, SUV39H2, CBX6, ACTR5, GADD45A, MECOM, PHF21A, ELP5, A1CF, ZMYM6, MDC1, KEAP1, HMGB1, PRKAG1, TAF5L, TDRKH, PRDM4, MAX, KDM8, CDK3, SMARCAL1, EZH1, SFPQ, HELLS, PHF1, TET1, MBD5, ZHX1, PRDM9, OGT, NPM1, KDM4E, ATN1, JAK2, KDM2A, KDM2B, ING1, EED, INO80E, TAF5, NPM2, SIRT7, SRSF3, PHF20, KDM4B, DPPA3, EXOSC9, JADE2, ZMYM3, RBBP7, PHC3, EXOSC6, SLF1, PRKCB, INO80B, RPS6KA5, MTA2, KMT2E, PHF8, HR, MBD2, PRKAA1, SRCAP, SAP30L, GLYR1, GADD45G, TNP1, TET3, BRCA2, ATM, L3MBTL3, HSPA1A, SHPRH, EID2B, PPP4C, SETD4, FOXA1, TRIM24, DNMT3L, NSD2, PCGF5, CDYL2, KDM6A, APEX1, TTK, ZMYM5, SATB1, JDP2, MEAF6, PARP3, BRWD3, CHD4, ALKBH3, PPP2CA, ASH1L, SCML2, GATAD2A, HCFC1, HDAC3, WDR77, USP16, ASXL1, TOP2A, JARID2, MGMT, AK6, HLCS, MBD1, TOP2B, UBE2D3, ANP32B, VPS72, BRCA1, RUVBL2, KDM5B, BRD8, UBE2D1, CBX5, NSL1, MRGBP, PRMT8, KANSL1, UBE2E1, CHD1L, SP1, MEN1, PDP1, OGA, PRDM2, DOT1L, UBR5, EYA1, SUPT16H, ATRX, PAF1, DNMT3B, APOBEC3H, ING3, TAF12, UBE2H, EYA4, SETD5, LRWD1, ARID4A, UIMC1, ATAD2, GSE1, ELP3, MASTL, DNTTIP2, PIWIL4, SAP25, PHC1, CBX7, EXOSC3, EXOSC7, YAF2, BRD2, CDC73, SGF29, RCOR3, HDAC4, MBTD1, PRMT5, DMAP1, CLOCK, CIRSR, PHF20L1, BRCC3, CTBP1, RAI1, SUPT3H, SPOP, USP12, TLK2, TNP2, BRMS1L, MTA1, SIRT6, RAD54L2, RNF20, CBX1, EPC2, UBE2N, SFMBT1, FTO, TRIM33, MBD4, HDAC2, TYW5, PRDM6, ZZZ3, NCOA6, MSL1, KANSL3, EYA3, CXXC1, WSB2, BABAM2, MAZ, LEO1, ZMYND11, USP21, RAG2, DAPK3, BRD3, TAF4, ASF1A, CECR2, TTF2, GATAD1, HJURP, PHF19, HMGN5, GTF3C4, SUZ12, ZNF711, MSL2, NEK6, PRDM15, SMC1A, RARA, GFI1, PCGF1, BRD4, VDR, CUL1, ARID1B, SETD1A, SMARCD1, HDAC1, APOBEC3A, CDK1, YEATS2, SMARCA5, SETD7, SF3B1, ACTR8, KDM6B, PRDM16, ZMYND8, PPM1G, JMJD1C, SMARCA1, MYO1C, PRDM14, EP400, BRD9, TSSK6, EP300, EXOSC5, ANP32A, FBL, KDM5C, HAT1, BRWD1, TRRAP, SIRT1, GATAD2B, DNAJC2, MBD6, HMGN1, CDK5, ZBTB38, KAT8, JMJD6, CHAF1B, CHD6, SS18L2, SUPT6H, HP1BP3, UBE2B, ANP32E, CHUK, PHF13, KMT5C, HDAC9, SAP130, SIRT2, SRSF1, APOBEC3D, SETD6, APOBEC3F, SMARCC1, SAFB, PSIP1, SETD2, PARG, HDAC5, GADD45B, DDB2, ACTL6B, SMARCA2, UBE2T, KMT5B, TAF8, CTCF, IDH1, CHD3, ATAD2B, RCC1, L3MBTL1, CDC6, JADE1, KAT14, IDH2, BPTF, SYNCRIP, NCOR2, NAP1L1, CDK7, ABRAXAS2, SMARCD2, PAK2, TADA3, MBIP, KAT6A, DPF2, DNMT3A, PCGF6, ZBTB4, NASP, CHD8, HNF1A, RNF168, PRDM11, PRKAG2, SMARCE1, PHF10, BMI1, WAC, CUL4A, RUVBL1, UCHL5, SP100, BRDT, WDR82, TAF6, ERCC6, HDAC8, SIRT4, ALKBH1, CHD9, HMGN4, PKM, CLNS1A, KDM7A, USP11, HDAC10, KMT2D, SAP18, MAPKAPK3, CHD7, TAF10, RNF8, PRDM1, YEATS4

Column: KEPI_A_2139067_SM6382.xlsx-Supplementary_Table_S1-Unnamed_1
Caption: Supplemental Material  Click here for additional data file
Genes (688): SFPQ, PCGF2, SENP3, TAF7, DDX50, TAF6, PHIP, RPS6KA3, ZNF541, SUPT16H, KMT5A, RAG1, BANP, KMT5B, HJURP, ACTL6B, CHAF1B, PARP3, CHD1L, TAF10, BABAM1, PRMT5, SAP130, EXOSC6, SS18L1, SGF29, MEAF6, JADE2, MCRS1, UBE2E1, PRKAG1, ZMYM6, CBX8, ATF2, SMYD2, CDC73, ATAD2B, HDAC11, PHF19, JMJD6, LRWD1, SNAI2, DHX30, SETDB1, SUV39H2, MECOM, CHD8, PRMT1, NFYB, TP53BP1, PARG, AICDA, EYA4, KMT2D, CHD7, UHRF1, PCGF3, ACTL6A, PPM1G, APOBEC3A, YEATS4, PRDM16, PHF13, DR1, BARD1, LAS1L, BRD1, STK4, DDB1, BMI1, RBX1, JAK2, ZMYM2, HDAC1, KDM4E, USP3, ACTR8, TTK, APOBEC3D, GLYATL1, NPAS2, DNMT3L, TRIM28, PRKAB2, DNAJC2, NSD1, EXOSC5, UBE2B, SP100, CLNS1A, HIRA, OGT, CTCFL, DPY30, ALKBH1, PRMT8, TAF5, HDAC6, SUPT3H, USP22, ELP2, PCGF6, CUL4B, CUL3, EXOSC1, SETD1A, BAHD1, CUL4A, ASXL3, SETDB2, PRKAG3, NPM1, DOT1L, SCML2, PHC1, CBX2, DMAP1, SP140, NCOA2, PRDM12, FOXA1, ZMYM4, UBR2, ARID1B, PRKAB1, SIRT7, MYO1C, SMYD1, NEK9, ATAD2, PRKAG2, RIOX1, ZBTB38, SMARCC1, SAP25, SS18L2, KDM2A, INO80B, SUZ12, PSIP1, AURKB, BRCA2, BAZ2A, ASH2L, TNP2, SIRT3, KAT6B, PCGF5, ZCWPW1, GTF3C4, INO80, TAF1, TLK2, RARA, PAXIP1, PBRM1, UBR5, IKZF1, SMARCC2, UBE2A, HDAC2, RNF40, HDAC10, PAK2, TAF9B, ARID2, CDY1, SETD7, BRWD1, APOBEC3F, PKN1, USP46, SMARCAL1, PRMT2, TP53, DDB2, HIRIP3, CDK7, EHMT2, DPF3, CHD1, ATN1, EID2B, SMC1A, DAPK3, ING4, PRKDC, SETD2, UBE2N, KDM4B, TAF4, ACTR3B, USP12, RAG2, USP17L2, RAD54L2, SIRT1, MTA3, CHD3, DNAJC1, ENY2, TDG, KMT5C, ZNF217, CHRAC1, NCOA6, KAT6A, WDR82, RBBP4, TLE4, PRDM2, PHC2, SF3B1, HLCS, ING3, NAT10, HP1BP3, BAZ2B, SMARCE1, MAX, MBD2, UHRF2, PCGF1, CHEK1, HMGN4, GADD45B, KDM8, KDM7A, EXOSC2, TRRAP, NSD2, DNMT3B, PHF14, MBD5, TONSL, EID1, PRKAA1, PRDM11, EXOSC3, EXOSC9, PHF6, ADNP, TDRD3, SAP18, KDM5B, ATM, CHD5, RNF2, USP11, TRIM24, PHF1, MORF4L2, MSL2, CXXC1, DNMT3A, L3MBTL4, ACTR5, PRDM6, ELP3, NSL1, KDM3B, EZH1, PAF1, PRDM15, GADD45G, JARID2, BRD8, DEK, PHF12, TAF12, AEBP2, KDM6B, BRD4, ASXL2, USP21, KMT2C, CDK3, RYBP, ERCC6, PRDM8, ARID1A, MBD6, SAP30L, ARID4B, RNF20, HCFC2, KMT2A, NCOR2, RSF1, RPS6KA4, JDP2, GATAD1, MTA2, PRMT9, MTF2, SAFB, EPC2, SF3B3, HDGF, HMG20B, YWHAE, MYSM1, UBE2H, TET1, CTCF, SRCAP, MBD1, VPS72, KAT7, PIWIL4, PRDM5, ZBTB16, USP36, HINFP, CDK2, BRWD3, EZH2, CREBBP, CHD9, CTBP2, DZIP3, ATXN7, USP44, GSE1, ING2, UBE2D3, TET2, ASF1A, HLTF, KDM5D, MORF4L1, UCHL5, SIRT2, ATR, PPP2CA, EMSY, ACTB, ZRANB3, CUL1, CBX6, BAZ1A, BCOR, CDK5, CDY2A, SETD9, KDM1A, HMGB1, PHC3, SIRT6, DTX3L, ELP6, PRKCA, CBX4, EPC1, BRD3, RAI1, CBX5, SMYD3, MASTL, REST, PARP1, BRDT, SFMBT1, BRMS1, INO80D, MDC1, SCML4, ZNF711, RIOX2, PHF20, PRKCB, EXOSC4, TADA3, GABRG1, SRSF1, YWHAB, SETMAR, PRMT7, HASPIN, JADE3, L3MBTL1, SETD6, SENP1, TET3, HR, PRDM7, IDH2, GLYR1, INO80C, HDAC9, SMARCA4, PRDM10, KDM6A, ELP5, NAP1L1, ZNF532, YEATS2, SKP1, KANSL1, YAF2, ZZZ3, RAD54L, TAF9, VRK1, ZMYM3, RCC1, POLE3, SETD3, NFRKB, CIRSR, L3MBTL3, KDM1B, HMGN1, RUVBL1, SATB2, ATXN7L3, PHF2, ZMYM1, HIF1AN, PKM, APOBEC1, CHD4, WAC, ZMYM5, AIRE, ANP32B, ING1, UBE2D1, HSPA1A, RBBP7, USP15, KMT2E, KANSL3, RCOR1, NUCLEOLIN, EYA1, KAT5, EHMT1, BAZ1B, APOBEC3C, PRDM13, WDR77, CHAF1A, HCFC1, TADA2B, VDR, KAT2B, ZBTB33, FTO, PRKAA2, SIN3A, RLIM, TDRKH, BRCC3, NIPBL, MYBBP1A, RPS6KA5, WSB2, MEN1, PHF21A, TNP1, KANSL2, PRMT6, KDM4D, TOP2B, PRR14, PPP4R3B, CTBP1, DPPA3, KDM2B, POGZ, ZNF516, TTF2, NBN, ANP32A, ANP32E, NAA60, BRD7, SUPT7L, CDK17, MLLT6, PHF8, USP16, HDAC4, EID2, ASF1B, MLLT1, TRIM27, L3MBTL2, EP300, NOC2L, PBK, PHF20L1, BCORL1, BPTF, PRPF31, RUVBL2, BRD2, SETD4, UIMC1, RNF168, UBE2T, NPM2, JMJD1C, ATRX, PARP2, UTY, TLE1, BABAM2, UBN1, SCMH1, YWHAZ, SMARCAD1, MAP3K7, BRD9, CBX1, MRGBP, TADA2A, MECP2, HELLS, TYW5, OGA, MBTD1, PHF10, CHD2, CDYL, ELP4, SUDS3, HDAC3, ABRAXAS2, APOBEC3G, ZMYND8, SUPT6H, MBD4, KEAP1, ASXL1, EXOSC8, SMARCB1, CHUK, HAT1, BRCA1, MGMT, PRDM1, SATB1, JADE1, GATAD2B, SMCHD1, GADD45A, ZHX1, HDAC5, TAF3, NCOR1, SMARCA5, PRDM9, PRDM4, TAF6L, BACC1, DNTTIP2, GATAD2A, ACTR6, HNF1A, HMGN2, SETD5, SP1, KDM5C, ZNF687, MSL3, BUB1, AURKA, BMAL1, SETD1B, TEX10, NCOA1, HMGN3, SRSF3, HDAC8, NASP, SMARCA2, SMARCD3, A1CF, SYNCRIP, PRDM14, CUL2, RING1, RBBP5, HMG20A, RNF8, SSRP1, INO80E, USP49, CRB2, MAZ, CDYL2, KDM4A, HDAC7, PCNA, DPF2, NSD3, SUV39H1, MBIP, PPP4R3A, TAF5L, ARID4A, EYA3, EP400, SAP30, SMYD4, ZMYND11, KDM5A, CDC6, ZNHIT1, SIRT5, MBD3, SIRT4, KDM4C, GFI1, APEX1, APOBEC3H, DNMT1, MPHOSPH8, SHPRH, DPF1, DDX21, BRPF1, KDM3A, KAT2A, LEO1, YY1, PDP1, CHD6, FBL, SPEN, RB1, SLF1, RCOR3, NCOA3, NEK6, SFMBT2, CBX7, TSSK6, TAF8, ASH1L, ALKBH3, AURKC, ING5, SMARCD1, CDK1, WDR5, ZNF592, BRMS1L, TDRD7, CBX3, SMARCA1, SPOP, PELP1, APOBEC2, BTAF1, MGA, CARM1, KAT8, APOBEC3B, CECR2, TOP2A, MTA1, TLK1, PPP4C, HMGN5, CIT, IDH1, EED, TRIM33, EYA2, CLOCK, HUWE1, MAPKAPK3, EXOSC7, SIN3B, TRIM16, ZBTB4, SMARCD2, MLLT10, MSH6, TADA1, MSL1, BAP1, RAD54B, BRPF3, RAD51

Column: KEPI_A_2139067_SM6382.xlsx-Supplementary_Table_S2-Supplementary_Table_S2_Uniprot_list_of_the_human_Epigenetic_regulators_ERs_and_their_orthologs_in_the_representative_species
Caption: Supplemental Material  Click here for additional data file
Genes (2215): ZNF728, RING1, SMN1, MEX3D, ZNF529, USP22, POTEF, TRIM41, TDRD15, ZNF493, DHX16, ZNF215, ZNF275, ZNF500, CLOCK, ZNF226, RBMY1D, ZNF25, PPFIA1, RNF113A, ZNF91, ZNF780B, MYNN, RBAK, ZSCAN5C, SP3, RBM17, ANKRD1, TRIM49, ANK1, RNF185, ZNF282, ZNF708, KLF10, ZNF257, ZNF273, MTMR8, ZNF461, HDGFL3, DCAF12L2, EPHA1, ANKRD7, ZNF845, ANKRD42, ASB12, NCOR2, JMJD7-PLA2G4B, WDR17, LRWD1, ARID1B, ZNF449, GLIS2, SETDB1, TRAF4, STK31, MSI2, UTP4, ARID3C, GZF1, DDX21, ZNF628, FBXW2, JARID2, KIF24, WDR4, MORC2, ANKRD34C, ADNP, ANKMY2, CREBBP, ZCRB1, SMNDC1, ANKRD33, KDM2B, ZFHX2, ASB14, NUP37, ZNF713, CYLD, ZSCAN20, REST, HLTF, NFKB2, FIZ1, TRIM24, RNF103, ZNF655, WDR88, ZNF683, ANKRD13A, TAF5, U2AF1L4, RNF215, USP50, POTEH, USP2, ZNF827, TRIM69, ZNF646, USP39, RECQL5, MORC4, USP17L23, ZNF24, PPFIA2, ZNF417, ZNF250, GLI1, ZKSCAN5, PHF10, ZNF219, RNF223, ZNF814, POTEA, RAVER2, USP13, WDR19, ZNF787, SP4, ZNF284, ZNF285, ZNF133, CXXC4, TDRD12, PRDM12, SALL1, USP45, ZNF587, ZNF322, WDR97, TRIM38, TNRC6A, ANKRD63, CDYL, TRIM74, ZMAT1, USP42, MIER3, MSS51, PCGF5, OVOL3, EWSR1, PRDM11, ZSCAN25, CREB5, PPP1R16A, USP1, ZCWPW2, CBX2, HDAC5, ZNF474, NUDT12, ZNF26, ZNF727, KLF13, ACAP1, PPP2R2C, PPP2R2B, USP17L20, ANKRD16, ZBTB17, DDX1, KAZN, ZNF230, ZNF320, SHANK3, PPARGC1B, SKIC8, EGLN1, OSBPL1A, G3BP2, ZNF8, NCBP2, ZNF778, EDC4, SMARCC2, EPHB3, TDRD7, SCMH1, ANKRD13D, RNF114, CLIP4, PHF20L1, ZBTB18, EIF4H, ING5, RBM24, RBM41, SAMD14, ZNF800, ZNF407, SAMD9, BRWD3, HNRNPL, PPIL4, OVOL1, DDX18, ZNF770, SAMD4B, PABPN1L, MTREX, DMWD, ANKRD36, SMYD3, PHF7, ZNF302, PPP1R9A, HNRNPCL1, RNF181, PWWP2A, CBX6, RNF115, RBM15, FUS, ZNF239, ANKUB1, MLLT10, ZFP57, ASXL3, DDX53, MYSM1, ZNF69, CORO1C, MKRN2, CNKSR3, RBM47, RBMXL1, ZBTB20, RBM8A, ZNF385C, HDAC10, ZNF549, LONRF2, HDGFL2, TET2, DCAF13, HNRNPC, WDR44, DHX9, ARID4B, MTA2, ZNF846, GLI2, GFI1B, POGZ, ZNF835, HERC1, ZNF384, WDR62, ZNF605, TRIM63, ZNF567, ZNF790, ZNF276, ZNF75A, PWWP2B, JMJD7, ATG16L2, RIPK4, CLPB, TYW5, FBXW8, RNF133, MYT1L, USP20, ORC1, EZH1, ZNF613, ASB3, ZSCAN30, ANKRD45, NONO, ZNF92, ZSCAN5B, TRPC3, ZCWPW1, DZIP1, PABPC4L, TEX14, PCGF2, KDM5D, ZNF566, RIOX2, POLDIP3, USP37, ELAVL4, MSH6, ZNF396, IFIH1, OSTF1, BCL2L2, EIPR1, DGKH, ANKRD29, ZIC5, WDR53, DCAF4L2, ZNF331, ABTB2, ZNF615, ZNF568, ZFP69B, TERF2, ZNF425, DHX57, ZNF157, ZNF883, ASB10, MTF2, DDX54, ANKRD61, MARF1, PSIP1, ZNF638, ANKRD62, ZNF879, ANKRD11, USP17L22, WDR3, FANCM, RBFOX2, ZCCHC14, ANKHD1, DDX17, ZNF181, ANKS1A, LRRK2, ZNF785, ERCC8, OBI1, TRIM32, POC1B, ANKRD44, ZNF852, HACE1, KMT2A, EIF4A1, SETDB2, CPEB4, ZBTB3, ZNF383, ZNF860, AGAP5, SETD5, WDR35, ZNF747, DYNC1I2, BCL11B, RBM14, ZNF414, KANK1, KAT2B, REXO5, CPSF6, UBR7, EIF4B, SETD7, JMJD6, KDM3B, RBM26, RAI1, RNF5, ARIH2, ZNF524, TNRC18, DDX47, ZNF521, RNF220, ZNF496, L3MBTL4, DDX42, KMT5A, ARID3A, NUP43, TERB1, RNF166, EPHA5, ZNF837, CTCFL, PSMD10, EPHA2, PJA1, ZBTB6, CDYL2, PRDM7, ZNF841, RUNX1T1, ZNF317, ZNF136, ZNF616, RBMY1A1, ZNF354C, TEP1, LONRF3, PRDM5, ZMYND8, ANKS4B, WDFY3, INVS, WDR41, PPRC1, ZNF571, MIS18BP1, CBL, RBX1, HDAC3, ZNF445, COPB2, PRPF4, ZNF280D, ZIM3, ZBTB16, KDM4D, SNAI3, RNF128, ZNF84, FEZF1, KLF1, PHF14, KLF8, RBBP5, TRIM60, NFKBID, G2E3, ZFP41, KLF16, BCL11A, SNRNP200, ZNF786, BUB3, SPEN, WT1, ZNF345, ZFP3, ASB2, ZNF77, RACK1, MIB2, RNF182, TBC1D31, DDHD2, ZFP92, ZNF304, IGF2BP1, ZSCAN18, TRPV5, ZNF366, ZNF610, ZIC2, HDAC1, ZBTB7C, BARD1, AIRE, TRIM40, ZNF674, RNF10, SH3RF3, SETD1A, SGMS1, TANC2, TBL1XR1, HECTD1, LLGL1, RBM28, NBEA, BRD10, SMYD2, BRD7, ZNF558, TRPV2, U2AF1, MID1, RBM25, ZNF691, ZNF10, ZNF256, ZNF705D, RALYL, ZNF611, TRIM8, ASB7, ZSCAN22, ZBTB41, ZNF829, GNB3, ZNF432, DHX33, WDR13, DHX34, WDR89, DAZ3, STRAP, PRDM4, PLAGL1, MAP3K20, RNF207, ZNF714, RBMY1F, ZNF623, ZNF630, ZNF208, ZNF324, SAMD11, ZNF536, SFMBT1, RBBP7, EML1, PWWP3A, WDR83, POTEC, ASXL1, ZNF20, ZBTB33, ZNF227, ZNF16, ZNF664, USP4, SP5, NFKBIA, APAF1, RNF126, BAZ2B, ZNF486, ZNF347, TRIM43B, ZNF773, SLF1, WDR24, IFT172, ZNF619, ZNF575, DGKI, TONSL, ZNF592, PRDM8, ZNF443, ZNF14, KANK2, HIVEP2, ZNF624, ZNF329, RBM44, DDX52, IKZF3, SETD2, DCAF12L1, MID2, RBM45, LNX1, GTF3A, CBLC, USP29, DCAF11, CORO7-PAM16, TRPV3, ZNF300, WDR47, DDX23, RBM19, ZNF543, ZNF516, TRIM31, WDR7, TRIM62, HDAC6, ZIK1, PPP1R13L, RNASEL, ZNF212, SFPQ, TRPA1, KDM4B, ZDHHC13, TRIM52, ASB11, EP300, ZNF562, RNF224, ZNF585A, ZNF350, SUV39H1, USP17L10, TRIM64C, ZSCAN21, TP53BP2, ZNF792, BCL6, ZNF223, CHD4, KLF12, MBD5, ZNF560, TRIM48, DDX60L, DTX3, TAX1BP1, ZNF761, RNF138, HDAC7, SETD3, MYBL2, ANKRD49, ZNF76, THOC3, ZFP82, DTX3L, ZSCAN12, ANKS6, RALY, SMYD1, DHX29, NELFE, BAZ2A, ZNF705A, ZNF668, SART3, SP100, RNF32, CFAP57, RNF39, USP8, TLE1, SAMHD1, CDC5L, HTATSF1, ZNF648, ZXDB, TRIM6-TRIM34, TDRD6, RBMS3, HIVEP1, ZNF669, USP7, MBD3, USP17L8, KATNB1, ANKRD46, USP17L24, RRP9, ZNF528, AAAS, ZNF480, RNFT1, WDR5B, ZNF689, ZNF174, ZNF296, CHD7, AGAP3, PABPC1L, ZBTB37, TRIM45, KMT2B, ARPC1B, TRIM33, TAF1, ZNF180, GIT1, RNF152, TRIM4, ZMYND12, DDB2, SEC13, RNFT2, CDY2A, ENOX2, ZFP37, ANKLE1, DDX25, ZFP2, DIDO1, PPFIBP2, ANKDD1B, TRIM6, ZNF652, ASAP1, RCOR1, ZNF721, ANKRD30A, PABPC5, ANKRD30BL, DTL, TNKS2, ZNF813, ING1, RNF113B, RBM38, ZNF709, RERE, RNF20, ZBTB8B, ZNF101, SIRT4, ZNF771, FEZF2, POLQ, ZNF641, SETD1B, ANKRD50, TRIM61, ZNF98, ZNF280B, STXBP5L, RNF122, ZNF492, SAMD9L, DNAJC17, USP43, WDR87, ZNF878, PDCD2, BTAF1, RBM39, TP73, ZNF394, HIC1, RNF17, GLS, TRIM64, ZNF341, RNF8, ZNF512, TLE3, EGR3, ZNF433, TRIM36, CBLL1, HDAC8, ASB9, TRIM46, TRAF5, ZNF701, CDKN2A, DHX36, STRN4, ZNF680, WDR48, ZNF83, PDZRN4, ZNF233, OVOL2, LONRF1, INSM1, ZNF512B, OSR2, BLM, WDR18, BCL3, TTC3, SH3RF2, USP27X, DTX1, BRWD1, HDGF, SNRPA, PPFIA4, DNAI1, CBX8, ARAP1, ANKFN1, CASKIN1, EPHB1, TDRD5, WDR82, ANKLE2, RBM12B, ZFP28, ANKAR, SRSF2, JADE1, RECQL4, ZNF626, ZNF80, ZNF644, ZNF780A, DDX19B, ZNF488, KDM8, ZSCAN9, BRD2, ZNF764, EPHA7, ZNF532, IKZF2, HFM1, CFAP44, ZNF600, CSTF2, KDM2A, GNB1, TRIM3, RBM34, DGKZ, PBRM1, TARDBP, ZNF473, USP53, DND1, ZNF454, ZNF385A, KDM1A, DDX20, TRIM59, RNF170, ATRX, ZBTB24, MBD2, PABPN1, ZNF662, ZIM2, ZNF718, USP32, SKIC2, DPH7, ANKRD66, MKRN3, RNF19B, PPP1R27, ARIH1, HIRA, CELF5, ZNF142, ZKSCAN2, ZBTB42, SHANK1, NSD3, ZNF627, TRIM47, PPIE, ZNF446, SRSF12, KDM7A, RBPMS, DHX8, SRCAP, ESPNL, RNF7, DNAJC21, CDC40, ZNF33B, TRPV6, ZNF439, ZNF541, ZNF397, ZNF526, WDR38, KLF14, GLYR1, ANKRD34A, SRSF3, SEH1L, SNCAIP, PRDM15, DDX43, DCAF5, KDM4A, MKRN1, BOP1, DDX51, ZNF547, WDFY4, AGAP4, PUF60, SNAI1, BCAS3, WDSUB1, SNAPC4, ZNF148, BPTF, EML4, ZNF519, ERCC6L2, RBMY1E, ZNF160, ZNF585B, TRIM51, SRSF1, ZNF654, ZNF580, ZNF184, ZBTB39, FBXW7, BRD1, WDR27, PHF12, CORO6, DDX6, MAZ, PAFAH1B1, ZXDC, ZSCAN32, SETD4, TBL1X, SAMSN1, ZBTB5, GRSF1, RLIM, KDM6A, SOWAHC, KLF3, ZNF697, IFT122, WDFY1, ZNF490, SEC31B, KANK4, DDX50, ZNF138, HNRNPH2, PWP1, RIOX1, TSHZ2, ANKRD13C, PEX7, ZZZ3, RNPS1, CORO2B, TBL3, ZNF766, ZIC4, WDR31, E4F1, ZNF737, YY1, FBXW11, LRRK1, ZNF550, RBM18, SALL4, MORC1, TRAF7, DPF1, ZFHX3, MORC3, RBMX, HNRNPA3, CORO1B, ZNF429, RBM46, AEBP2, PDZRN3, TAF15, KRIT1, MIER1, ANKRD65, TRIM22, ZNF570, SF3B6, GLI4, ZNF649, ZBTB47, KAT6A, RBM15B, ZNF687, ZBTB32, RBMX2, IRF2BP2, RNF168, CASKIN2, ZNF596, SMARCAL1, ASCC3, KLF7, DPF3, ZNF565, WDFY2, RNF145, TRIM21, FBXW10B, TRIM27, RNF44, ASPG, CPEB2, ZNF699, ZNF286A, KDM5A, IBTK, ASB8, BAHD1, RAD18, G3BP1, EIF3B, MTA1, ZNF880, DAZL, SYVN1, SRSF10, DGKD, ZNF692, ATAD2, ZNF410, ZNF658, DDX10, CHD5, NEURL3, ZNF546, ZNF112, ZNF775, CPEB3, EML6, NFKBIZ, ANKRD28, HNRNPAB, ANKRD34B, PRDM9, USP17L2, TADA2B, ANKEF1, DHX35, WDR59, MPHOSPH8, DCAF8L2, ZNF41, KLF6, ZNF30, EIF4A2, DCAF6, KIDINS220, RNF123, USP25, ZNF556, METAP1, PHC3, ASAP3, RNF41, ZNF740, ZNF717, RNF121, POTEG, RLF, USP17L5, ZNF530, ZNF888, ZNF444, RNF13, CFAP251, SMU1, WIPI2, FEM1C, RBPMS2, ZNF141, DAW1, WDR81, KMT5B, KLF5, RNF175, DYNC2I2, HIVEP3, USP10, ZNF324B, TDRD9, CDC20, ZNF132, ZNF695, AGAP9, PRDM14, SIRT3, USP17L13, CDKN2D, ASB4, NFKBIB, KLF9, USP17L11, TECPR2, SRSF11, GABPB1, TRIM9, EGR1, SHPRH, TRDMT1, RFPL4A, ZNF679, ANKRD36B, WDR64, RNF11, TRIM67, RNPC3, TRAF2, FBXW9, ZNF391, ZFY, PABPC3, ZXDA, ZNF578, DDX46, ARAP2, AMBRA1, EPHA8, ATMIN, TRIM64B, BMI1, ASB1, ZNF583, ZNF763, SAMD7, RFPL2, PCGF6, ZNF678, RAI14, ZNF831, TRAIP, RBFOX3, RAD54L, ZSCAN4, NCOR1, USP48, SMARCAD1, ZNF579, CDKN2B, PHRF1, ZSCAN2, ZNF597, KDM4C, DHX30, USP47, DAZ1, ZNF875, HSPBAP1, PLAGL2, UHRF2, PHF3, U2AF2, ERCC6, TDRD3, HR, SAFB, ZNF639, USP11, ANKRD27, MSANTD4, CSTF1, ARID4A, ZNF37A, ZNF595, ZFP14, SP2, SASH3, ZSCAN5A, ZNF577, TIA1, SMARCA1, ZNF85, ZHX2, SMARCA4, WDR70, ZNF48, USP17L17, NOTCH4, RNF4, NFKBIL1, HNRNPD, KDM3A, CCDC17, HDAC2, ZNF667, NOL8, SETD9, ZIC1, TRIM23, ZNF114, ZNF557, ZBTB25, TRA2B, ZNF263, DAZ4, JMJD4, KLF15, ZNF563, LYST, ZNF354B, USP38, PATZ1, SMARCA5, ZNF423, MTHFSD, EGR4, CNKSR2, AKAP1, ZNF106, STRN, DNAJC1, MLST8, HDAC11, DAPK1, SLTM, ZNF487, ZMAT4, ZNF43, CDY1, ZNF266, DDX39A, ZNF175, ANKRD60, ZNF362, WDR77, NOTCH3, USP17L7, WDR45, ZNRF3, ZBTB2, WDR49, RIGI, KRABD5, ASB18, TNKS, RAE1, SP110, ZSCAN23, DHX58, DPF2, MYBL1, ZNF552, ZFP64, AMFR, EPHA6, AKAP17A, MECP2, NFKB1, ZNF540, HNRNPA1, TRPV4, KCMF1, ZNF18, CBX3, ZBTB11, TRIM35, ZNF821, ZNF274, ANKS3, FBXW10, NOL10, BRAP, BRD4, RBM7, DDX3X, ZNF426, ZNF3, NBEAL1, GEMIN5, USP46, USP54, DHX37, ZNF572, ZNF155, ZSWIM2, TUT1, USP17L12, ZNF564, ZNF19, NRARP, CHFR, RBM11, ZNF625, ZBTB45, ZNF248, MYEF2, TRIM10, RAVER1, TTF1, SEC23IP, RNF6, TNNI3K, ZNF484, DDX31, DZANK1, ZNF586, POTEB, PYGO1, PPARGC1A, ZNF292, MEX3B, ZNF587B, ATF7, ZNF90, TCF19, ESPN, ZNF614, DCAF10, WSB2, WIZ, EPHA3, ZNF768, MBTD1, USP24, JADE2, ANKS1B, ZFP62, ASB16, ZSCAN31, PREB, ZNF214, WSB1, MYPOP, TET1, EGR2, CORO7, DICER1, CORO2A, RFPL4AL1, PHC1, ZNF254, ZNF621, ANKRD54, RBM33, SP1, PRPF19, HNRNPDL, ZNF467, ZNF534, ZNF74, ANKIB1, WDR55, ZKSCAN3, EML5, DYNC1I1, ZNF189, ANKRD20A1, ZNF684, USP3, ARK2C, JAZF1, DENND3, ZSCAN1, CORO1A, ZNF211, PEX10, WRAP73, ZNF724, ZNF44, ZNF672, ZSCAN29, TRA2A, CDC20B, ANKRD6, ZNF124, RCHY1, COPA, ERCC6L, PEG3, TRIM50, DHX15, DDX55, L3MBTL3, ZBTB44, ZNF287, SNRNP40, ZNF665, ZNF527, CHD2, MYT1, DZIP3, ZNF501, CNKSR1, KIF21A, USP28, ZKSCAN4, DHX40, SRSF6, ZNF12, RBM22, U2SURP, RNF148, TRIM43, LRBA, ZBTB34, HIF1AN, DCAF12, ZEB1, MLLT6, ZNF22, TTF2, TBL2, BRD8, RBM12, PLEKHM1, USP36, TDRD1, THOC6, TRIM54, EPHB2, FBXL19, ZNF441, ZSCAN10, SAMD1, IKZF5, TSHZ1, DCAF7, ZNF71, SASH1, ZNF469, PEX2, EIF3G, ZNF823, PHF2, ARPC1A, DNMT3A, ZNF225, USP31, ASAP2, POTEB2, RBM23, ZBTB14, ZNF234, RPTOR, NSD2, SYNCRIP, USP18, ANKRD35, DNMT1, ANKRD12, RNF130, UACA, USH1G, ZNF200, MECOM, GFI1, KMT2C, ZIC3, RBM27, LLGL2, POTEE, TRIM49B, SPAG16, ZBTB35, SAMD12, ZNF81, MED16, HNRNPH1, DDX49, RNF111, KLF2, SAMD5, ZNF100, SP140, CFAP52, ZNF676, ZNF629, TLE6, PPP1R16B, FBXW5, ZNF836, ZNF518A, USP17L18, ZFX, AGAP1, DYNC2I1, SH3RF1, CBX1, AGAP2, GABPB2, ANKRD9, DDX27, ZNF700, ZNF497, EML2, PHF20, IGF2BP3, TOPORS, NSMAF, USP19, PWWP3B, RBBP4, PCGF1, KAT7, ZFP69, ZNF681, ARID1A, ASB15, POC1A, ZNF281, RBMS2, PPFIBP1, RNF167, PHF11, HNRNPA0, NOTCH2, TSHZ3, COP1, DDX28, ZNF471, GLIS3, ZNF70, RBMY1B, ANK2, RNF187, ZNF268, ZNF696, TRAF3, WDR36, WRAP53, ZNF221, PAN2, ZNF335, USP40, DNAAF10, ZNF79, ILK, ZNF514, CHD1L, SCML2, MBD6, CBX4, RNF212, ACAP2, ZFP30, SMARCA2, A1CF, ZNF451, SP6, DDX39B, ZNF618, ANKRD33B, MSI1, EPHA4, INTS12, ZBTB9, ZNF716, JMJD8, ZNF776, ZNF573, MAPKBP1, ZNF726, PTBP1, ZNF436, RBFOX1, DDX4, DHX38, CBX5, HDGFL1, GRWD1, ZBTB46, SIRT2, DDX60, CDKN2C, ZNF705G, ANKRD39, ZBTB26, ZNF253, WDR25, TRPC5, ZNF746, USP9X, IKZF4, EPC1, ZNF511, GPANK1, PHF6, GLIS1, CHD8, ZNF438, RBM10, ZNF182, ZBTB38, ZNF574, ZMYND15, CSTF2T, ASB6, USP30, MATR3, ZKSCAN1, ZNF165, RC3H2, SRSF8, ZNF154, HNRNPA2B1, EP400, DCAF4, ZNF774, ZNF711, USP17L1, ZNF35, ZNF235, HNRNPF, WDR12, KIF21B, USP17L15, MIER2, SAMD13, ZNF333, ANKRD18B, SCAF11, MYO16, TRIM13, HNRNPR, HNRNPLL, CXXC5, ZNF418, ZNF75D, ZNF782, ZNF599, SRSF7, KMT2E, SETMAR, HIC2, PRDM10, RNF151, ZNF430, COMMD3-BMI1, ARID5A, TET3, RNF125, ZNF337, PCGF3, TRIM75, DAZ2, ZNF420, DNAI4, RBM4B, ZNF404, WDR20, MSL3, PRDM13, MEX3A, ANKZF1, CBLL2, ZBTB7B, MYB, ZNF584, ZFPM2, SP8, DDX24, YTHDC2, ZNF705B, ZNF688, TMEM63A, PHF21B, ZNF479, TRAF6, ZNF491, PTBP3, HDAC9, ZNF251, ZNF525, CAMTA2, ZFP90, CBLB, PHF13, USP21, BRDT, MIB1, CHD9, BRD9, ZMYND19, TRIM72, ZNF793, BCL6B, TNRC6B, WDHD1, ZNF367, WDR46, SUPV3L1, HINFP, ZNF408, TCF20, KAT6B, ANKRD23, ZNF853, SNRNP70, ZNF33A, ANKRD31, RFPL4B, ZSCAN16, RFWD3, ZNF485, SREK1, WDR91, UTY, ZDHHC17, POTEM, EIF3I, ZNF805, RCOR3, POTEJ, ZNF195, USP34, ZNF354A, ACAP3, SRSF4, ZNF544, GNB4, ZBTB22, TERF1, TRERF1, ZNF283, JADE3, ZNF236, BOLL, RC3H1, TRPC1, RNF149, SNRPB2, CBFA2T2, PPP1R13B, POTEI, TRIM55, SP7, TRIM56, BAZ1B, INPPL1, ZBTB1, RNF213, ARID2, DMXL1, NFKBIE, FANK1, ZBTB40, RECQL, WDR11, ZNF729, SRSF5, RNF150, ZNF730, USP35, AHI1, PPP1R12C, ZNF675, EHMT2, TRIM49D1, ZMAT3, ZNF222, RDM1, RBMS1, ASH1L, SAMD8, DCAF8L1, PPWD1, ZFP42, ZNF510, PLAA, ELP2, PWP2, TDRKH, ZNF808, RAD54B, KDM5B, TRIM68, EPHB4, ZNF507, TAF1L, BTRC, STIM1, L3MBTL1, SIRT6, ANKRD2, SMYD4, GNB1L, NUCLEOLIN, RNF222, CTCF, NOTCH1, PJA2, MTA3, ZNF554, SHANK2, CLIP3, SAMD4A, PABPC4, UHRF1, PPP1R12A, KMT5C, ST18, SARM1, C19orf47, STRN3, ZNF135, TAF3, ANKRD26, RNF135, ZNF660, EPHB6, TRANK1, TANC1, LBR, RNF169, TRIM49C, TRIM58, TRIM77, ZKSCAN8, ANKRA2, PYGO2, ZNF559, ZNF311, ZBTB12, DDX19A, PAAF1, SOWAHB, RNF43, USP17L4, PPFIA3, ELAVL1, ZNF213, ASB5, ZNF93, CBFA2T3, PHF8, PHF23, ZNF589, NSD1, TRIM25, SIRT7, ZBTB48, PHF21A, ZNF765, IFT80, CHD3, USP9Y, SCAF8, DAZAP1, SFMBT2, CAMTA1, SAMD15, ZNF442, ZNF783, PTBP2, TRIM28, TRIM15, FZR1, ADNP2, SUV39H2, RREB1, CHAF1B, REPIN1, BRPF1, GTF3C2, NEDD1, ZNF517, DNAI2, ZNF169, ENOX1, ZNF791, ZNF555, RNF40, BCORL1, ZNF799, CIAO1, USP17L3, ANKRD13B, KDM4E, ZNF844, ABTB3, RSF1, ZFPM1, BNC2, KAT8, ZNF267, KMT2D, SMYD5, TRPC4, RRP7A, ZNF732, WDR33, MEX3C, ZNF358, ZFAT, USP44, RAD54L2, ZNF334, ZNF606, RNF139, USP17L19, DDX3Y, TRIM26, PLAG1, BCOR, GIT2, RBM5, RNF146, PLA2G6, ZNF143, BICC1, PAK1IP1, VPS11, ZUP1, ZNF735, MBD1, SAFB2, ZNF502, TRIM65, ZNF789, INO80, ZNF57, WDR90, RAG1, ZFHX4, ALYREF, ACBD6, CECR2, SP9, ZNF260, DDX41, CPEB1, WDR75, ANKFY1, POTED, ASXL2, ESRP2, ZFP1, ZNF620, ZNF483, SANBR, USP12, WDR86, EIF4A3, ZNF134, ANKRD40, ZNF121, ZEB2, ZNF205, WDR74, PPP2R2A, FEM1A, ZNF17, ZNF264, TRIML1, MZF1, TRPC6, HNRNPH3, SETD6, ASB17, SLIRP, TLE4, TRIM66, ZNF431, CELF2, FEM1B, ING4, KLF11, DMXL2, PPP1R12B, USP17L21, KDM1B, ZNF462, TLE2, ZBTB10, TRIM7, DCAF4L1, ZNF197, ZNF398, BAZ1A, ANKRD18A, KDM6B, ANKRD55, AOPEP, ZBTB21, KLF4, ZNF28, ANK3, DNAJC2, KDM5C, RFXANK, ZNF99, EED, ANKRD52, PHF1, ANKMY1, ZNF749, WRN, PABPC1, ZNF671, RBMY1C, EZH2, ANKRD22, PLA2G4B, ATG16L1, ZNF784, STIM2, USP33, BRCA1, BACC1, PRDM16, BFAR, ASB13, ZNF736, SND1, USP16, ZNF865, ZNF710, SSB, IRF2BP1, IGF2BP2, ZNF513, DTX4, ESRP1, ARAP3, RBMXL3, GLI3, ANKRD36C, RBM6, HNRNPA1L2, ZNF2, RNF112, MNAT1, ZNF569, KAT2A, ARID3B, TRIM2, WDTC1, SAMD3, HELQ, SIRT1, CELF1, TRIM34, ZNF107, ZNF319, ZNF440, ZNF607, PSPC1, PLRG1, CELF4, ZNF34, ZNF506, ZNF594, DCAF8, USP26, MBD4, ZNF777, ELAVL3, ING2, IKZF1, TRIM5, EML3, ZNF177, RCOR2, RNF38, ZNF891, SCAF4, ZNF581, SOWAHA, RNF2, ZMYND11, TRPV1, ZNF518B, ZRANB3, SMARCC1, ZNF7, ZKSCAN7, ZNF707, ZNF117, USP5, WDR26, WDR1, KLF17, TAF5L, ZNF468, TRIM17, CXXC1, LRSAM1, ZBTB49, ELAVL2, TRIM11, DEAF1, ZNF217, ABTB1, ZNF45, ZNF32, PHIP, ZNF146, CTTNBP2, ZMYND10, ZNF224, TRIM71, USP49, PPP2R2D, SRSF9, TRIM39, LARP7, SCRT1, RBM3, ZNF551, UHMK1, DMTF1, ANKK1, ZNF382, ZNF582, HELLS, TRIM73, USP6, ZFP91, WDR6, YY2, UTP15, ZNF772, GNB5, ZNF415, UTP18, JMJD1C, ZNF682, ZNF229, SCML4, ANKRD53, ZNF816, CIRBP, RBMXL2, SALL2, ZNF140, PABPC1L2A, ZNF66, WDR5, NBEAL2, NLE1, ANKRD37, DTX2, BIRC7, NCBP2L, ZNF850, CPSF7, ZRSR2, STXBP5, RNF24, DNAI3, SCRT2, ZNF576, ZBTB8A, SP140L, CBX7, LNX2, ARID5B, OSR1, CNOT4, SCAP, ZSCAN26, FBXW4, EPHA10, ZNF419, RNF180, ERCC2, CHD6, ERCC3, ANKRD17, ANKRD24, SCML1, ZNF548, TRNAU1AP, BNC1, DDX59, PHF19, TDRD10, ZNF232, HNRNPM, SF3B4, KAT14, RBM4, RBM42, SAMD10, NIFK, L3MBTL2, ZNF202, PRDM1, ZNF677, TIAL1, INSM2, KAT5, DNMT3B, ZBTB7A, BAHCC1, ZNRF4, MTPN, DDX5, TNRC6C, EHMT1, ZNF23, USP51, ALKBH8, KANK3, PRDM2, ZNF653, VEZF1, NWD1, BRPF3, ANKRD30B, ZBTB4, PIK3R4, ZNF470, AGAP6, ZNF561, ZNF277, WDR37, SIRT5, USP15, MTF1, AAMP, SNRNP35, SOWAHD, ZNF343, CELF3, ATAD2B, SNAI2, ANKDD1A, SALL3, ZNF316, ASZ1, ZNF416, DDX56, PHC2, WDR72, METTL5, TADA2A, BRD3, CELF6, ZBTB43, GLS2, SEC31A, USP14, ING3, ZNF670, CHD1, RNF141, PRDM6, GNB2, TRPC7, WDR43, ZNF460, HDAC4, TBL1Y, ANKRD10
